Paper: PMC9174260
Gene lists read by software from the paper's tables and supplementary files (Rummagene). Names were converted to human gene symbols, whatever the organism studied; row order is not kept.

Column: 41467_2022_30960_MOESM6_ESM.xlsx-S4-RAS1_unique_GATA2-CELSR2
Caption: to identify GATA2 binding borders at one-base resolution21 (Supplementary Fig. 8 and Supplementary Table **3**)  Supplementary Data 3
Genes (276): RAPH1, SGPL1, LMNB1, MTMR1, TGM3, CCDC159, ALG3, SNX10, ACBD7, KIF3C, MB, SPATA18, CCNB2, FSCN1, LHPP, TRANK1, ARAP2, RDH10, COA7, AMOTL1, ZBTB26, CDKN3, LIFR, SKA1, PCDHB7, EAF1, TLE1, CD24, THEM5, GMPR, GPT, MATN2, HMOX1, CADM2, P4HTM, ERCC6L, DDIT4L, ANTXR1, NDUFA10, PEX13, DISC1, TUBA4A, INPP4B, RALA, KLHL7, PTDSS1, TM9SF3, WWC2, PLCXD2, TAP2, CCDC78, DTL, MYL12B, EPHX1, LSS, DISP1, KCNJ3, EME2, MESD, SOCS7, GABPB1, SUSD4, PDLIM5, ADAM9, XRN1, FBLIM1, MYBL1, LAD1, GGCT, DDX54, STOX1, HSPB1, CDCA8, POLE4, TOP3A, SMC2, GEMIN5, FBXL7, RARB, SAR1B, SCN1B, DVL2, AKIRIN2, SCD, ATF3, PGP, ENTPD8, RNF167, RLN2, PRICKLE1, ERLIN2, PRKCE, ITGA2, ANGPT2, NUSAP1, PHC2, MCM4, SCARB1, NRBP1, LFNG, PODXL, RRAGB, ESRRG, SPON2, UBN2, GNAQ, PRNP, PMEPA1, TPX2, LEF1, SPCS1, FZD2, PLCB2, ABCC11, CTBS, NUDT1, FN1, ZKSCAN5, OLFM2, NRARP, KRTCAP3, GOLPH3L, BCAM, UNC5C, POC1A, DLGAP5, PCDH1, GSTT2, EFNA3, OSGEPL1, KNTC1, TXNIP, PKIA, HMMR, RBM15B, SYS1, GSDME, SH3BP4, KCNK15, CDC37L1, CORO1A, GDI1, STIM1, RAB36, CSNK1A1L, USP47, HINT2, PDGFRL, QPCTL, EXD3, NOS3, LRRK1, LACTB2, GREB1, ALKBH6, CLN5, HASPIN, AP1M1, NDRG3, USF2, BTD, WDR62, SGCB, SETDB2, ZC3H3, WWTR1, MBNL1, PPP2R5B, ROGDI, MAPRE2, CIB1, CDC25B, PDE3B, CALU, ROBO1, AKR1A1, ETFA, TCFL5, PKMYT1, LRP1, CNGA1, ASPM, ECT2, SBK1, CTSH, OSR2, NRP1, BTG2, CASTOR1, RRP12, CBX2, IDH3G, WASF1, HNF4A, NETO2, NCKAP5, GCNT2, TCIRG1, TLE5, NCOA5, F2R, ADA, TRIP13, CNBD1, ZFP69B, GSTA1, MYCBP2, NAV1, MAP4K4, SDC1, TRPS1, DDRGK1, AURKA, UBE2M, TANC1, NHSL1, TIMM17B, CENPU, CREBL2, STXBP5L, ZNF467, RNFT2, GAL, SKP2, ZYX, GPC2, FBXO9, VEGFB, DCXR, DCDC2B, RORA, GPR37L1, SREBF1, FZD4, SHCBP1, NHEJ1, SNX29, HELZ2, EGF, EBI3, CDAN1, TES, VASH2, PSAT1, VPS36, LRRC31, SERPINE2, PRAF2, KIF11, KITLG, HEATR6, MRPL17, CMTM1, IL17RB, NSD2, AKNA, WNT7B, RAD54B, MALSU1, ZIM2, IQGAP2, UBE2D4, AP1S2, MOSPD2, SLFN5, DNAJC22, SRSF5, TNFRSF12A, GPX8, ZNF184, SSRP1, TUBG2, TAF4B, TMEM64, TMEM205, MS4A8

Column: 41467_2022_30960_MOESM6_ESM.xlsx-S3-RAS2_unique_GATA2-Gene
Caption: to identify GATA2 binding borders at one-base resolution21 (Supplementary Fig. 8 and Supplementary Table **3**)  Supplementary Data 3
Genes (133): TLL2, MAOA, HACL1, ADGRB2, CPEB2, HSBP1L1, DCDC2, HMGB2, OPN4, CBFB, PCDHB11, CHST15, PSMC5, F2RL1, FOLR1, ISG20L2, MME, REEP3, JAG1, FBLN1, ZNF629, ANKZF1, SEMA6A, ALOXE3, KIFC1, SPDL1, EDC3, GPC5, BMX, RMI2, ARMCX4, GSDMD, SMPD1, TC2N, TMSB10, FCRLA, ARHGDIA, NUDT1, PLOD1, MED11, CTH, PAQR8, BIK, KLHL23, NUS1, CENPF, TPPP, SAMD9, UHRF1, TRMT2A, CKAP4, MMP16, RNF24, TPM4, KNL1, TFEB, CSAD, GNG5, VWA5B1, PDLIM3, ACVR2B, RELT, JOSD1, FLNB, GRIN2D, DDIT4, ODF2, LNPEP, LRRC8A, PARVG, SNAP23, PIGT, TECPR2, KCNH8, WDTC1, LMO4, TBC1D16, OR4C13, OPN3, DPYSL4, PREPL, HIBCH, MXRA8, ADAM2, SPECC1, RAB31, SKA3, CFAP70, PRSS54, CIMAP1B, ACSF2, STK24, ARFRP1, NTN4, CYFIP2, DHCR24, JAM3, REXO2, WASF3, HIGD1A, HERC3, PPP6R1, CEP55, NAA40, PMCH, FNDC8, EML2, TDRD1, LIG4, MRAS, HYDIN, NEK8, PSMB10, CLDN7, SPICE1, PHOSPHO2, SCD5, AGAP2, CLSPN, BTN3A3, SERPINI1, AUTS2, ABHD11, NPY5R, ABCA4, PEBP1, CCNE2, SART3, OAS3, DDX41, CDCA5, MELTF, PTMA
